Paper: PMC9198938
Source: Rummagene, which extracts columns of genes from supplementary tables. Genes are given as human symbols even where the study used another organism, and not in the table's order.

Column: advancesADV2022006965-suppl2.xlsx-Supplemental_Table_2-Gene
Caption: Click here for additional data file
Genes (527): SGO1 SDC1 EFNB2 GYG1 SNIP1 C4orf46 TSPAN9 ASPH PRODH2 CAPN8 ZNF724 RPGR TRO FAM169A NT5DC1 BHLHE23 HROB DYSF ACSS2 IGF2BP1 IL12RB1 PCGF3 CDCA7 SLC30A4 KIAA0513 LPAR4 DENND6B RETREG1 HRK NIPAL2 CENPK ABCA4 DEAF1 BABAM2 GJC1 PTPRE CLUH TSPYL5 GTF2IRD1 RINL CTDSPL2 PCDHB13 PLAG1 ARL5B CKMT2 LTBR PTP4A2 NMT2 RAB18 MYOCD GNA12 PGRMC2 ZNF593 RING1 ITGA9 CYB5R2 ARHGEF4 TOR4A ZNF329 PHLDB2 SGCB CUEDC1 VPREB3 POTEI PSD4 ACBD4 CEP135 PTP4A3 CRMP1 WDR81 POTEF RNF24 HTATSF1 ATAT1 CTSC PPM1M LRRC4B HPGD SEC24B PRSS57 IGSF3 FBN1 MDGA2 CTNND1 HDAC11 AK7 CKAP2L ARL6IP6 KCNN1 F2R DSC2 TUSC3 DSC3 MBP CENPN ZNF730 KBTBD2 PCDHB12 CEBPA NRN1 SEMA4A POLL CCDC120 GSTM4 MTURN ADGRA3 ACTL10 ITGB7 SNRNP27 GMNN EBF4 RUBCNL SMC3 ATAD5 MYADM MASTL HSH2D CHRAC1 STK32C MYO10 PYCR1 CD96 SMC4 RAB23 SERPINI1 FAM219A TRNP1 N4BP1 BRCA2 IDI1 FAH MCUR1 WDFY3 COX8C GBGT1 GPR142 TRIM45 PLEKHF2 CHD1 DLGAP2 TUBB RYK GCLM MRM1 MND1 SASS6 PHIP COQ8A SEMA3F ZNF696 EPN2 ZKSCAN2 HAUS8 FLNB IQGAP2 GNL1 RTF1 USP20 HGF BEST3 TBKBP1 EXOSC9 S100A4 TIMELESS ETHE1 TRMT61A ZGRF1 MMP15 S1PR2 BCAS1 TOPBP1 CHAF1A KLF15 ARHGAP29 SEPHS1 TMEM38B TBXAS1 LIN54 RBL1 SBK1 CALM3 SH3RF3 DFFB CFAP70 DDAH2 CREB3L3 KNL1 TCFL5 SDK1 DNAJC9 PSIP1 KICS2 CLPB RGMA NAXD GABRA4 MSR1 TMEM80 PGPEP1 DEK DMC1 TAFA1 ZNF726 C14orf132 FBXO5 CARD19 SCLT1 PMM1 SLC48A1 MYH10 IL6R ABHD14A PDIA5 ACVR1B FAAP24 NUDT19 ABHD3 CCDC7 SEMA3D ZNF713 PCLO ZFYVE9 PHYH OR4N2 RWDD1 NT5C3B ITGA2 OR5P2 PTTG1IP LOXHD1 PCCB RBM11 MAPKAPK3 LRRC4 PGAP3 MEX3D ZNF275 DSCC1 CD302 H2AZ2 DSN1 FIGNL1 TSHZ3 CDKN2AIP CPVL FAM107B TBC1D8 ITIH3 ZNF367 CERS4 TYMS NRTN TAB1 TERF2 POLE2 TEX2 HAAO CRY1 KCNK3 NRROS ANGPTL2 DNMT1 LMTK3 FSTL3 TSPAN32 FAM111B FAR2 DHRS12 MCM2 FAM78A HAP1 STXBP5 QSOX1 C11orf21 ZNF821 MLLT11 KRT10 TIMM13 HACD3 BCL9 ACBD7 STING1 PRAM1 MYCN TPGS2 ADCY7 SNURF DAB1 ST6GALNAC3 TRIM16 CROCC TIGD4 PYGL RALGPS2 ACVR1C BNIP5 SIL1 AFDN POU2AF1 MAPKBP1 CBX2 NKAIN1 KNTC1 CENPL SNTB1 SIRT7 FSD1L ADISSP PDLIM1 BIRC7 ING2 DUSP23 QTRT1 TOP1MT MAP4K4 NUP210 MRTFB RNF38 SSBP4 NLRP3 LSP1 NIT2 SLX9 ITPR3 WDR25 NBEAL2 ZNF682 ZNF30 KIF26B B4GALT6 GNG7 SSX7 CDK2 NLGN2 LONRF1 STMN1 NUP58 CDC5L NETO1 GPR17 PGM2L1 HERC5 PYGB TRIM26 TRMT1 PCDHB14 ZC3H12D KIAA0930 DBN1 KCNAB2 OR5P3 ARPP21 KHDRBS3 CENPH OR13A1 YTHDC2 PIM1 ZDHHC1 OSBPL1A G3BP2 DMWD SLFN13 HECA MCM5 ALDH3B1 AXIN2 PUS7 SRSF10 DYRK3 RPLP1 OR4M1 CHEK1 ATAD2 IRX3 CAVIN4 P4HTM NHSL2 SETD6 NIPAL3 HMGXB4 CAPS2 USP49 OGG1 SLC39A11 IRF5 TBX21 GFPT1 FES SYNE2 PARP3 TMSB15B MCRIP2 SLC7A11 EDNRB MED12L TFEC KDM1B ADAM15 TAFA5 MDK CARD9 HNRNPH3 FRY RARG DYNC2I2 SFXN1 HELLS RRS1 LRRC25 CCDC150 RIOX2 SPATA20 PI4K2B NEK3 VSIR ZWINT ADGRE2 OR4Q3 PHF10 PLK4 SKA2 NUP54 NCAM2 FOXO1 MACROD1 MIB1 NDC80 METAP1D TMPO MRPL23 UNC79 ZNF90 MMS22L CTNNAL1 CDC45 BRIP1 CHMP4B TRIM24 NR1H3 DEPTOR PUS1 DIAPH3 HMGB3 LRRC42 SLC12A2 NASP ZNF641 ERCC6L ALDH1B1 RPS6KA4 EPOR ACER2 LSM7 SCML2 OR4K2 HDIP1 DPH6 CCPG1 CACNG6 ADPRH ATP13A2 NOVA1 VWA8 ZNF738 XXYLT1 SFXN3 CACNA2D4 CHCHD7 PRMT2IP SAP130 MTX3 E2F1 TRIM2 SORD SLC51A CD2AP SHCBP1 CRYBG3 SVIP TTK CHAF1B FARP1 RARS2 MCM10 MCM6 PSMC3IP POTEJ PCDHB15 TTLL12 ZNF714 GLI3 TMT1A ADGRL3 NUF2 NCAPG2 APOBR TRPM4 ANO1 OR2B6 ZNF492 SYT11 IL17RE WDR76 LY6H HSF2 TAGLN3 DSG2 WNK3 ZFP1 CEP112 SUZ12 CLIC5 GPR137C MYBL2 SIGLEC9 GRN SLC39A14 AGPAT4 PHACTR1 RDX GOLGA8O RAD51 TMED6 ZRANB1 CSF1R ZNF783 RAB6C

Column: advancesADV2022006965-suppl2.xlsx-Supplemental_Table_5-Gene
Caption: Click here for additional data file
Genes (13): RRS1 ASNS SNTB1 CTSG ST6GALNAC3 LIMS2 IGSF3 GON4L RIOX2 PYCR1 TMED6 BIRC7 ADPRH

Column: advancesADV2022006965-suppl2.xlsx-Supplemental_Table_6-Sensitive-UP
Caption: Click here for additional data file
Genes (48): LRRC43 HCFC2 H2AC4 TNFRSF18 H2BC11 H2AC18 DDIT4 IKZF3 OSBP2 TUT1 ATF3 GGT1 H2AC16 H4C6 IL1R1 MRM1 BSN RTP3 IL21R CPNE5 H2BC17 SLC37A2 DNAJB2 RGS13 FAM161B H2BC3 MORN3 KCNJ2 H1-6 RAB30 H2AC19 PSD2 CD69 H2AC6 CCND2 TMEM140 DPF3 H2AC13 ZNF674 TNFRSF4 SLC12A8 GIMAP8 JUN H2BC13 KRCC1 DDR2 LTBP2 H3C10

Column: advancesADV2022006965-suppl2.xlsx-Supplemental_Table_6-Common-UP
Caption: Click here for additional data file
Genes (30): TBC1D16 ULBP1 SESN2 STC2 SLC7A11 LTF TREML2 DDIT3 ALPK2 NTRK1 COLGALT2 ARRDC3 SLAMF1 INHBE MATN4 PCK2 SLC6A9 BEST1 CLEC17A PHLDA1 INSC ADAMTSL2 CEBPB LCA5L CHAC1 POPDC2 TRIB3 LRRC2 GDAP1L1 ZNF425

Column: advancesADV2022006965-suppl2.xlsx-Supplemental_Table_6-Resitant-UP
Caption: Click here for additional data file
Genes (92): ANXA1 TUBE1 CCPG1 EGF GRB10 MS4A7 NEGR1 RAB39B PLEKHA6 PIK3IP1 GPT2 KCNK3 EIF4EBP1 NCOA7 DHRS2 SDC3 S100P ARHGEF26 QPCT IFRD1 MAN1C1 BBC3 FAM167A CD1C TIPE2 TMEM79 TMC6 LPAR4 HHIP ITGB7 PCDH12 MS4A1 UCP1 DDIT4L SLC3A2 MYBPC2 KIFC3 PRF1 MB SPP1 ADM2 GPRIN3 GABRG1 ARHGEF37 VLDLR ASNS KCNQ2 PSAT1 NCOR2 HRK SLC7A7 ATP6V0A4 MYLK4 TRIM2 PMEPA1 FUT1 NAPSA TM6SF1 KIF21B CTSG ANKRD42 CYRIA RANBP3L CRIP2 ST6GALNAC3 MMP25 TGFBI CSTA ARHGEF28 MTHFD1L BANK1 A2M ALS2CL MTUS2 PIERCE2 OLAH TRPC5OS CRMP1 PDZRN4 GPR18 EYA4 ITGB3 SMAGP ADAM19 CUX2 PSPH CST7 BIN2 JDP2 CARD11 BBS12 RGS8

Column: advancesADV2022006965-suppl2.xlsx-Supplemental_Table_6-Common-DOWN
Caption: Click here for additional data file
Genes (5): LDLR YPEL3 PFKFB4 FOSB INSIG1

Column: advancesADV2022006965-suppl2.xlsx-Supplemental_Table_6-Resistant-DOWN
Caption: Click here for additional data file
Genes (78): APLN DLK2 F2RL3 KLF11 ENO2 TENT5C BEST3 P4HA2 ELFN2 BCL6B PPFIA4 USP2 NR4A1 SDK2 P3H3 DNTT CD9 MST1R SLC12A7 GNAZ CCL3 EPS8L2 EGR3 PTGES3L PWWP2B NKD2 CSGALNACT1 PURG HES1 SRSF5 CDKN1C LRRC14B CFAP96 EGR2 CHRM4 NFATC4 GPR146 F2R LHX4 DLL3 NR4A3 DOC2A RAPGEF4 SDC1 FGF11 BACH2 EGR1 HBEGF GPR162 RELL1 JCAD NEU4 BNIP3 P4HA1 KLF2 SLC8A3 PLAC8 UAP1L1 HMGCS1 TIMP2 RORA DTX1 BLNK CITED4 RAB42 RPS4Y2 CCNE1 RASAL1 MXI1 SLC16A3 AK4 TAMALIN SLC22A23 ID2 CASKIN1 ABCG1 COBL NRARP

Column: advancesADV2022006965-suppl2.xlsx-Supplemental_Table_8-Gene
Caption: Click here for additional data file
Genes (13): HRK SLC7A11 F2R KCNK3 CCPG1 TRIM2 ST6GALNAC3 MRM1 LPAR4 SDC1 BEST3 ITGB7 CRMP1
